Paper: PMC5922974
Gene lists read by software from the paper's tables and supplementary files (Rummagene). Names were converted to human gene symbols, whatever the organism studied; row order is not kept.

Column: elife-32110-supp1.xlsx-Genes-Human_Orthologs
Caption: of gene IDs, predicted functions, and probable orthologs in other systems are included in **Supplementary file 1**  R. toruloides Genome Summary.Overview of the revised genome assembly of R. toruloides IFO 0880 with summary information on gene models, predicted functions, orthologous genes, manually curated annotations for genes with lipid utilization and accumulation phenotypes observed in this study, and likely essential genes identified by recalcitrance to T-DNA insertion
Genes (1838): AACS AADAT AAK1 AAMP AAR2 AASDHPPT AATF ABAT ABCB10 ABCB6 ABCB7 ABCE1 ABCF2 ABCF3 ABHD11 ABHD12 ABHD13 ABRACL ABT1 ACAA1 ACAA2 ACADM ACADSB ACAT1 ACBD6 ACLY ACMSD ACOT13 ACOT8 ACOT9 ACP1 ACP6 ACP7 ACTR2 ACTR5 ACTR6 ACTR8 ADA ADAT2 ADAT3 ADCK1 ADCK2 ADCK5 ADH5 ADHFE1 ADI1 ADK ADSL AFG1L AFG2A AFG3L2 AGMAT AGXT AGXT2 AHCY AHSA1 AIFM2 AIFM3 AK2 AK6 AKR1A1 AKTIP ALAD ALDH18A1 ALDH4A1 ALDH5A1 ALDH6A1 ALDH7A1 ALG1 ALG11 ALG12 ALG13 ALG14 ALG2 ALG3 ALG5 ALG6 ALG8 ALKBH1 ALKBH2 ALKBH6 ALKBH8 ALLC AMACR AMD1 ANAPC1 ANAPC10 ANAPC11 ANAPC2 ANKZF1 ANO10 AP2M1 AP2S1 AP3D1 APEH APEX1 APEX2 APIP APRT APTX ARCN1 ARF1 ARF6 ARFGAP1 ARFRP1 ARHGAP1 ARL1 ARL2 ARMC8 ARMH3 ARPC2 ARPC3 ARPC4 ARPC5 ASH1L ASH2L ASL ASMTL ASNS ASNSD1 ASPG ASS1 ATAD1 ATE1 ATG12 ATG3 ATG7 ATIC ATOX1 ATP13A1 ATP23 ATP5F1A ATP5F1B ATP5F1C ATP5F1D ATP5PO ATP6V0B ATP6V0C ATP6V1A ATP6V1C1 ATP6V1D ATP6V1E1 ATP6V1F ATP6V1G1 ATP6V1H ATPAF1 ATPAF2 ATR ATXN3 AVL9 B3GAT3 BCAS2 BCAT1 BCCIP BCKDHB BCKDK BCS1L BDH2 BECN1 BLM BLMH BMS1 BOLA1 BOLA3 BOP1 BRAP BRF1 BRIX1 BTAF1 BUB1 BUB3 BUD13 BUD23 BUD31 BYSL C1D C2orf76 C9orf78 CACTIN CAMK4 CAPN7 CAPZB CARNMT1 CASD1 CAT CCDC12 CCDC174 CCDC25 CCNB1IP1 CCNB2 CCNC CCNH CCNK CCNL2 CCT2 CCT3 CCT4 CCT5 CCT7 CCT8 CDA CDC123 CDC16 CDC20 CDC23 CDC27 CDC40 CDC42 CDC45 CDC5L CDC7 CDIPT CDK5 CDK7 CDK9 CEBPZ CENPE CENPI CES4A CHAC2 CHAF1B CHCHD2 CHCHD4 CHDH CHEK1 CHEK2 CHKB CHMP1A CHMP2A CHMP4B CHMP5 CHMP6 CHORDC1 CHTF18 CIAO1 CIAO2B CIAO3 CKAP5 CLP1 CLPP CLPTM1 CLPX CLUH CLYBL CMBL CMSS1 CNOT1 CNOT2 CNOT3 CNOT9 COA5 COASY COG2 COG3 COG4 COG5 COG6 COG7 COG8 COMTD1 COPA COPB1 COPB2 COPE COPS2 COPS3 COPS4 COPS5 COPS6 COQ3 COQ4 COQ5 COQ6 COQ7 COTL1 COX10 COX11 COX15 COX19 COX5A COX5B COXFA4L2 CPOX CPSF1 CPSF2 CPSF3 CPSF4 CPT2 CRAT CRCP CRIPT CRLS1 CRNKL1 CRYM CS CSE1L CSTF3 CTDNEP1 CTDP1 CTH CTNNBL1 CTNS CTR9 CTU1 CUL1 CUL3 CUX1 CWC15 CWC22 CWC25 CWC27 CWF19L1 CWF19L2 CWH43 CYB5R4 CYC1 CYCS CYP51A1 CZIB D2HGDH DAD1 DARS1 DBNL DBR1 DBT DCAF11 DCAF13 DCAF5 DCAF6 DCAF7 DCAKD DCLRE1A DCP2 DCPH1 DCPS DCTN1 DCTN4 DCTN5 DCTN6 DDB1 DDO DDOST DDX10 DDX11 DDX18 DDX23 DDX24 DDX27 DDX31 DDX41 DDX46 DDX47 DDX49 DDX51 DDX52 DDX54 DDX55 DDX56 DDX6 DENR DERL2 DESI1 DGLUCY DHDDS DHDH DHODH DHPS DHRS11 DHX37 DHX9 DIAPH3 DICER1 DIMT1 DIS3L2 DKC1 DLAT DLD DLST DMAP1 DMC1 DMTF1 DNA2 DNAJA3 DNAJC1 DNAJC11 DNAJC17 DNAJC2 DNAJC21 DNAJC3 DNAJC7 DNAJC8 DNAJC9 DNLZ DNM1L DNPEP DNTTIP2 DOHH DOT1L DPAGT1 DPH1 DPH2 DPH3 DPH5 DPH6 DPH7 DPM1 DPM2 DPP3 DR1 DRAP1 DRG1 DRG2 DTD1 DTL DTYMK DUS1L DUS2 DUS3L DUS4L DUT DXO EARS2 EBNA1BP2 EBPL ECD ECH1 ECHS1 ECI2 EDF1 EEF1AKMT1 EEF1B2 EEF1G EFL1 EIF2A EIF2AK4 EIF2B1 EIF2B2 EIF2B3 EIF2B4 EIF2B5 EIF2D EIF2S1 EIF2S2 EIF3A EIF3B EIF3D EIF3E EIF3G EIF3H EIF3I EIF3K EIF3L EIF3M EIF4E2 EIF5 EIF5B EIF6 ELAC1 ELAC2 ELOC ELOF1 ELOVL2 ELP1 ELP2 ELP3 ELP4 EMC3 EMC4 EMG1 ENDOV ENGASE ENOSF1 EPHX1 EPRS1 ERCC1 ERCC2 ERCC3 ERCC4 ERCC5 ERCC6L2 ERG28 ERGIC2 ERGIC3 ERI1 ERMP1 ESD ESF1 ESS2 ETF1 ETFA ETFB ETFDH ETHE1 EXO1 EXOC1 EXOC2 EXOC3 EXOC4 EXOC5 EXOC8 EXOSC1 EXOSC10 EXOSC2 EXOSC3 EXOSC4 EXOSC5 EXOSC6 EXOSC8 EXOSC9 FA2H FAABTP FAAH FAF2 FAH FAHD1 FAM32A FAN1 FANCM FARS2 FARSA FARSB FBXO21 FBXO9 FBXW7 FCF1 FDFT1 FDPS FDXR FEN1 FGGY FH FHIT FIG4 FKBP2 FLAD1 FNTA FPGS FRA10AC1 FTSJ1 FTSJ3 FXN FYRD1 FZR1 G6PD GALE GALK2 GALM GALT GAPDH GAR1 GART GATB GBE1 GBF1 GCDH GCFC2 GCH1 GCLC GCN1 GCNA GCSH GDA GET4 GFER GFM1 GFUS GGPS1 GHITM GID4 GID8 GINS1 GINS2 GINS4 GLDC GLO1 GLRX2 GLRX3 GLRX5 GLUL GMDS GMPPA GMPPB GMPS GNB1L GNL1 GNL2 GNL3L GNPNAT1 GOLT1A GORASP2 GOSR1 GOT1 GOT2 GPAA1 GPATCH1 GPD2 GPHN GPI GPN1 GPN2 GPN3 GPS1 GRHPR GRPEL1 GRWD1 GSS GSTK1 GSTO1 GSTP1 GTF2A2 GTF2B GTF2E1 GTF2F2 GTF2H3 GTF2H4 GTF3A GTF3C3 GTF3C5 GTPBP1 GTPBP3 GTPBP4 GUF1 HAAO HADH HAGH HAL HAO1 HAT1 HBS1L HCCS HDDC2 HDDC3 HDHD2 HDHD3 HDHD5 HDLBP HEATR1 HECTD2 HELLS HEMK2 HFM1 HGD HGH1 HIBADH HIBCH HID1 HIGD2A HIKESHI HINT3 HIRA HLCS HLTF HM13 HMBS HMCES HMGCR HOGA1 HORMAD1 HSCB HSD17B10 HSD17B12 HSD17B14 HSD17B4 HSDL2 HSF2 HSPD1 HSPE1 HTATIP2 HTATSF1 HUS1 HUWE1 HYOU1 IAH1 IARS1 IARS2 IBA57 ICMT IDE IDH3A IDI1 IDNK IGBP1 IGHMBP2 IMMP1L IMMP2L IMP3 IMP4 IMPA1 IMPACT INO80 INO80C INPP5F IPO11 IPO13 IPO4 IPO9 IPPK ISCA1 ISCA2 ISCU IST1 ISYNA1 ITFG1 ITPA IVD IWS1 JMJD4 JMJD6 JMJD7 KARS1 KAT7 KDELR2 KDM8 KDSR KHDC4 KIF11 KIF18A KIN KLHDC3 KLHDC4 KMO KPNB1 KRI1 KRR1 KTI12 KYNU L2HGDH LACTB2 LAP3 LARS1 LCLAT1 LCMT1 LDAH LDHD LENG8 LEO1 LEPROTL1 LETM1 LGSN LIAS LIG1 LIG4 LIPT1 LIPT2 LNPK LONP1 LONP2 LSG1 LSM1 LSM2 LSM3 LSM4 LSM5 LSM6 LSM7 LSM8 LSS LTA4H LTO1 LTV1 MAD1L1 MAD2L1 MAD2L2 MAEA MAF1 MAGT1 MAK16 MAN1B1 MAN2C1 MANBA MAP2K5 MAPK7 MARS2 MAT2B MBTPS2 MCAT MCCC1 MCCC2 MCM2 MCM3 MCM4 MCM5 MCM6 MCM7 MCMBP MCTS1 MDH2 MDN1 MEAF6 MECR MED31 MED6 MEMO1 MEPCE METAP1 METAP2 METTL1 METTL13 METTL14 METTL16 METTL17 METTL18 METTL26 METTL3 METTL4 METTL5 MFAP1 MFSD1 MGAT3 MGLL MGST3 MICOS10 MINDY1 MIOS MIPEP MKLN1 MLH1 MLH3 MLST8 MMS19 MNAT1 MND1 MOCOS MOCS1 MOCS2 MOCS3 MOGS MON1A MON2 MORF4L1 MOV10 MPC2 MPDU1 MPI MPST MPV17 MRE11 MRI1 MRM2 MRPL11 MRPL12 MRPL13 MRPL15 MRPL17 MRPL2 MRPL27 MRPL3 MRPL4 MRPL43 MRPL46 MRPL58 MRPS12 MRPS14 MRPS2 MRPS5 MRPS9 MRS2 MRTO4 MSH2 MSH3 MSH4 MSH6 MSMO1 MSRA MTAP MTFMT MTFP1 MTG2 MTHFR MTIF2 MTO1 MTOR MTRF1L MTRFR MUS81 MUTYH MVD MVK MYBBP1A MYEF2 MYG1 NAA20 NAA25 NAA30 NAA40 NAA50 NADK NADSYN1 NAE1 NAGS NALCN NAPEPLD NARS1 NARS2 NAT10 NAT2 NAT9 NAXD NAXE NBAS NCAPD2 NCAPG NCAPH NCBP1 NCBP2 NDC80 NDEL1 NDOR1 NDUFA12 NDUFA2 NDUFA5 NDUFA6 NDUFA8 NDUFA9 NDUFAB1 NDUFAF1 NDUFAF3 NDUFAF5 NDUFAF6 NDUFAF7 NDUFB9 NDUFS1 NDUFS2 NDUFS3 NDUFS4 NDUFS6 NDUFS7 NDUFS8 NDUFV1 NDUFV2 NEDD8 NEK2 NENF NFS1 NFU1 NFX1 NFYB NFYC NHP2 NIF3L1 NIFK NIP7 NIPA2 NIPAL2 NIPBL NIT1 NIT2 NKAP NLE1 NMD3 NMRAL1 NMRK2 NOB1 NOC2L NOC3L NOC4L NOL10 NOL6 NOL9 NOM1 NOP10 NOP14 NOP2 NOP53 NOP56 NOP58 NOP9 NOSIP NPEPPS NPLOC4 NPRL2 NRDE2 NSA2 NSDHL NSF NSUN2 NSUN5 NTHL1 NTMT1 NUBP1 NUBP2 NUBPL NUDC NUDT12 NUDT15 NUDT19 NUDT21 NUDT5 NUDT7 NUP107 NUP155 NUP205 NUP62CL NUP85 NUP93 NUP98 NUTF2 NVL NXT1 OAT ODC1 OGFOD1 OGG1 OGT OLA1 OMA1 OPA3 OPLAH ORC1 ORC2 ORC4 ORMDL3 OSGEP OSGEPL1 OTC OTUD6B OVCA2 OXA1L PA2G4 PAAF1 PAFAH1B1 PAK1IP1 PALD1 PAN2 PAN3 PANK4 PARK7 PARL PASK PAXIP1 PBDC1 PBLD PC PCBP4 PCCA PCF11 PCID2 PCMT1 PCNA PCSK9 PCYOX1 PCYT1B PDCD11 PDCD5 PDCD6IP PDHB PDIA6 PDPK1 PDSS1 PDXK PELO PEMT PEPD PES1 PEX1 PEX10 PEX12 PEX14 PEX19 PEX2 PEX5 PEX6 PEX7 PFAS PFDN2 PFDN4 PFDN5 PFDN6 PFN4 PGAP3 PGD PGGHG PGGT1B PGLS PGM3 PGPEP1 PGS1 PHAF1 PHB1 PHB2 PHF5A PHGDH PHYHD1 PI4KA PIAS4 PIF1 PIGA PIGB PIGC PIGF PIGG PIGK PIGL PIGM PIGN PIGO PIGP PIGQ PIGS PIGT PIGU PIGV PIGW PIGZ PIK3C3 PIK3R4 PIKFYVE PIN1 PIN4 PIR PISD PITHD1 PLAA PLPBP PLRG1 PM20D1 PM20D2 PMPCA PMS2 PNKP PNO1 PNP PNPO POLA1 POLA2 POLB POLD1 POLD2 POLE POLE2 POLG POLH POLK POLL POLR1A POLR1B POLR1C POLR1D POLR1H POLR2C POLR2D POLR2E POLR2F POLR2G POLR2H POLR2I POLR2K POLR2L POLR3C POLR3F POLR3H POLR3K POLRMT POMP POMT1 POMT2 POP1 POP4 POR PPAT PPCDC PPCS PPIB PPID PPIH PPIL1 PPIL2 PPIL3 PPIL4 PPM1K PPM1L PPME1 PPOX PPP1R7 PPP3R1 PPP4C PPP5C PPT1 PPTC7 PPWD1 PRC1 PRDX5 PRDX6 PRELID1 PRELID3B PREP PRIM1 PRIM2 PRKRIP1 PRKX PRMT5 PRP4K PRPF18 PRPF19 PRPF3 PRPF31 PRPF38A PRPF4 PRPF6 PRPF8 PRSS16 PRUNE1 PRXL2C PSAT1 PSMA1 PSMA3 PSMA4 PSMA5 PSMA6 PSMB1 PSMB2 PSMB3 PSMB4 PSMB6 PSMB7 PSMC1 PSMC2 PSMC3 PSMC3IP PSMC4 PSMC5 PSMC6 PSMD1 PSMD10 PSMD11 PSMD12 PSMD13 PSMD14 PSMD2 PSMD3 PSMD4 PSMD6 PSMD7 PSMD8 PSMD9 PSME4 PSMG2 PTPA PTPN23 PTRH2 PTS PUDP PUS1 PUS3 PUS7 PWP1 PXMP4 QPRT QRSL1 RAB18 RAB7A RABAC1 RABGEF1 RABGGTA RABGGTB RACK1 RAD1 RAD17 RAD18 RAD23B RAD50 RAD51 RAD52 RAD54B RAD54L RAD9A RAE1 RAN RANBP1 RANGAP1 RANGRF RBBP5 RBBP6 RBKS RBM18 RBM19 RBM22 RBM28 RBM42 RBM8A RBMX2 RBX1 RCC1 RCC1L RCC2 RCE1 RCL1 RECQL REEP5 RER1 REV1 REV3L REXO1 REXO2 REXO4 RFC1 RFC2 RFC3 RFC4 RFC5 RFK RFT1 RHEB RIC1 RICTOR RIDA RINT1 RIOK1 RIOK2 RMND1 RNASEH1 RNASEH2A RNF10 RNF14 RNF216 RNGTT RNMT ROMO1 RPA1 RPA2 RPF1 RPF2 RPIA RPL10 RPL10A RPL11 RPL12 RPL13 RPL13A RPL14 RPL15 RPL18 RPL18A RPL19 RPL21 RPL23 RPL23A RPL27 RPL27A RPL28 RPL29 RPL30 RPL31 RPL32 RPL34 RPL35A RPL36 RPL37 RPL37A RPL38 RPL39 RPL4 RPL5 RPL6 RPL7 RPL7A RPL8 RPL9 RPLP0 RPLP1 RPLP2 RPN1 RPP30 RPS11 RPS12 RPS13 RPS14 RPS15 RPS15A RPS16 RPS17 RPS18 RPS19 RPS2 RPS20 RPS21 RPS23 RPS24 RPS25 RPS26 RPS27A RPS28 RPS29 RPS3 RPS3A RPS5 RPS6 RPS7 RPS8 RPSA RPTOR RPUSD2 RRM1 RRN3 RRP12 RRP36 RRP8 RRP9 RRS1 RSL1D1 RSL24D1 RTF2 RTN4IP1 RUVBL1 RUVBL2 RWDD1 RWDD2B SACM1L SAE1 SAMM50 SAP18 SARAF SART1 SART3 SBDS SC5D SCCPDH SCFD1 SCP2 SCP2D1 SCPEP1 SCYL1 SCYL2 SDAD1 SDHA SDHAF3 SDHB SDHC SEC11C SEC13 SEC22B SEC61G SEC63 SEH1L SELENOO SENP1 SERGEF SETD1A SETD4 SETD6 SF1 SF3A1 SF3A2 SF3A3 SF3B1 SF3B2 SF3B3 SF3B4 SF3B5 SF3B6 SGPL1 SGPP2 SH3YL1 SIGMAR1 SIRT1 SIRT4 SKIC3 SKIC8 SKP1 SLC10A7 SLC25A1 SLC25A17 SLC25A20 SLC25A21 SLC25A26 SLC25A3 SLC25A32 SLC25A35 SLC25A38 SLC29A3 SLC2A12 SLC2A13 SLC2A6 SLC32A1 SLC33A1 SLC35B1 SLC35B2 SLC35C1 SLC35E1 SLC35F5 SLC35F6 SLC35G1 SLC35H1 SLC39A9 SLC3A1 SLC40A1 SLC45A2 SLC4A11 SLC66A1 SLC66A2 SLC75A1 SLC8B1 SLU7 SMARCAD1 SMC2 SMC3 SMC4 SMC5 SMC6 SMNDC1 SMPD1 SMPD2 SND1 SNF8 SNIP1 SNRNP40 SNRPA1 SNRPC SNRPD1 SNRPD2 SNRPD3 SNRPE SNRPF SNRPG SNU13 SNW1 SNX30 SNX4 SNX8 SOD2 SORD SPCS1 SPCS3 SPHK1 SPO11 SPTLC1 SQLE SRD5A1 SRF SRP54 SRP68 SRP9 SRPRA SRRM1 SRRM2 SRXN1 SSB SSRP1 SSU72 STAMBP STEEP1 STIP1 STK16 STOML3 STRAP STX18 STX5 STX7 SUB1 SUCLA2 SUCLG1 SUGCT SUGT1 SUOX SUPT16H SUPT3H SUPT4H1 SUPT5H SUPT6H SUPV3L1 SURF1 SURF4 SVOP SYF2 SYMPK SYVN1 TAF10 TAF11 TAF12 TAF13 TAF2 TAF6 TAF7 TALDO1 TAMM41 TANGO2 TAPT1 TAT TATDN1 TBC1D20 TBC1D5 TBCA TBCB TBCC TBCD TBCE TBL3 TBP TCERG1 TCF25 TCP1 TDG TECR TFIP11 TGS1 THADA THEM4 THG1L THNSL2 THOC1 THOC2 THOC3 THOC5 THUMPD1 THYN1 TIMM10 TIMM13 TIMM17A TIMM22 TIMM44 TIMM50 TIMM9 TIPRL TKFC TLDC2 TMCO4 TMED10 TMED2 TMEM115 TMEM14A TMEM165 TMEM167A TMEM184C TMEM205 TMEM208 TMEM41B TMEM87B TMEM97 TMLHE TNPO3 TOMM70 TP53I3 TP53RK TPI1 TPK1 TPR TPRKB TPT1 TRAPPC1 TRAPPC11 TRAPPC12 TRAPPC13 TRAPPC2L TRAPPC3 TRAPPC4 TRAPPC5 TRAPPC6B TRAPPC8 TRIP12 TRIP13 TRIT1 TRMT1 TRMT10A TRMT11 TRMT112 TRMT44 TRMT5 TRMT6 TRMT61A TRMU TRNAU1AP TRPT1 TRRAP TRUB1 TSEN34 TSFM TSN TSNAX TSPO TSR1 TSR3 TTC1 TTC27 TTC4 TTF2 TTK TUBGCP2 TUBGCP3 TUFM TVP23B TXN TXN2 TXNDC5 TXNDC9 TXNL1 TXNL4A TYMS U2AF2 U2SURP UBA2 UBA3 UBA52 UBE2C UBE2G1 UBE2G2 UBE2H UBE2I UBE2J1 UBE2J2 UBE2K UBE2M UBE2N UBE2QL1 UBE2V1 UBE3C UBE4B UBL5 UBLCP1 UBR7 UBXN1 UCHL3 UCHL5 UCKL1 UCP2 UFD1 UGCG UGDH UGP2 ULK3 UMPS UNC50 UNG UPF1 UPF2 UPRT UQCR10 UQCRB UQCRC2 UQCRFS1 URB1 URM1 UROD UROS USB1 USO1 USP10 USP14 USP36 USP39 USP48 USP6NL USP7 USP8 UTP11 UTP15 UTP18 UTP20 UTP23 UTP25 UTP4 UTP6 UXS1 VAC14 VAMP4 VAPB VBP1 VCP VPS11 VPS16 VPS18 VPS25 VPS28 VPS29 VPS35 VPS36 VPS39 VPS41 VPS45 VPS51 VPS52 VPS53 VPS54 VPS8 VTA1 VTI1A VWA5A VWA8 WARS1 WARS2 WDHD1 WDR1 WDR12 WDR18 WDR24 WDR26 WDR3 WDR33 WDR36 WDR4 WDR43 WDR46 WDR48 WDR59 WDR70 WDR75 WDR76 WDR82 WDR83 WDR89 WRAP53 WRAP73 WRNIP1 XAB2 XPA XPC XPNPEP1 XPNPEP3 XPO1 XPOT XPR1 XRCC3 XRCC5 XRCC6 XRN1 XRN2 YARS1 YARS2 YEATS4 YIPF1 YIPF6 YJU2 YJU2B YKT6 YOD1 YRDC ZC3H15 ZCCHC13 ZDHHC16 ZDHHC6 ZFAND2B ZMAT2 ZMPSTE24 ZNF593 ZNF622 ZNF706 ZNHIT1 ZPR1 ZSWIM7

Column: elife-32110-supp1.xlsx-Manual_Annotations-Human_Orthologs
Genes (91): ABHD11 ACAA1 ACADSB AFG1L ALDH4A1 ALG12 ALG3 ARFRP1 ASH2L ASL ASS1 ATG3 ATG7 BCAT1 CDA CDC42 COPS3 CRAT CTU1 CYB5R4 D2HGDH DHRS11 DIS3L2 DNAJC3 ECH1 ECHS1 EIF2AK4 EIF2B1 EIF4E2 ELP1 ELP2 ETFA ETFDH GART GBE1 GID8 GLDC GOT1 GOT2 GPD2 GPS1 HADH HSD17B10 HSD17B4 IMPA1 ISYNA1 MAEA MICOS10 MOCS3 MTAP MTHFR NADK NAGS NCBP2 NDUFAF3 NDUFAF6 NDUFS4 NDUFS6 OTC PAN3 PC PCSK9 PEMT PEX7 PIGF POMT1 PPM1L PPP3R1 PPP4C PSMD4 QPRT RIC1 RPS28 SETD1A SLC25A20 SMPD2 SOD2 SRF TMED2 TPK1 TRIP12 TRMU UBE4B ULK3 UPRT UQCRFS1 USB1 USP48 WDR26 WDR83 WRNIP1

Column: elife-32110-supp4.xlsx-Strains-H_sapiens_orthologs
Caption: in this study, and primers used for strain construction and verification are listed in **Supplementary file 4**  Strains, Primers, and Libraries.High throughput sequencing libraries used in this study, strains constructed in this study, and primers used for strain construction on RB-TDNAseq analysis
Genes (11): ACADSB ALG12 ATG7 CTU1 ECHS1 GBE1 MAEA PCCA PEX7 POMT1 XRCC6

Column: elife-32110-supp2.xlsx-BarSeq_Average_Fitness_and_T-Unnamed_7
Caption: Appendix 1. All fitness scores and T-statistics (combined across biological replicates) are available in **Supplementary file 2**  BarSeq and Mutant Data.Fitness and enrichment scores from BarSeq data in all conditions/fractions tested in this study; fitness/enrichment scores used in clustering analysis for Figures 2, 3 and 5; raw data for growth of validation deletion mutant strains on fatty acids; and summary statistics for all validation experiments with deletion mutants, including flow cytometry on lipid accumulation mutants
Genes (994): AACS AADAT AAK1 AAR2 ABAT ABCB10 ABCB6 ABCF3 ABHD11 ABHD12 ABHD13 ABRACL ACAA1 ACAA2 ACADM ACADSB ACBD6 ACMSD ACOT13 ACOT8 ACOT9 ACP1 ACP6 ACP7 ACTR8 ADA ADCK1 ADCK2 ADCK5 ADH5 ADHFE1 ADI1 AFG1L AGMAT AGXT AGXT2 AHSA1 AIFM2 AIFM3 AKR1A1 AKTIP ALDH18A1 ALDH4A1 ALDH5A1 ALDH6A1 ALDH7A1 ALG12 ALG14 ALG3 ALG5 ALG6 ALG8 ALKBH1 ALKBH2 ALKBH6 ALKBH8 ALLC AMACR ANAPC1 ANAPC10 ANAPC11 ANAPC2 ANKZF1 ANO10 AP3D1 APEH APEX1 APEX2 APIP APRT APTX ARCN1 ARFGAP1 ARFRP1 ARHGAP1 ARL1 ARL2 ARMC8 ARMH3 ASH1L ASH2L ASL ASMTL ASNSD1 ASPG ASS1 ATAD1 ATE1 ATG12 ATG3 ATG7 ATXN3 AVL9 B3GAT3 BCAS2 BCAT1 BCKDHB BCKDK BDH2 BECN1 BLM BLMH BOLA1 BRAP BRF1 BUB1 BUD13 C1D C9orf78 CAMK4 CAPN7 CAPZB CARNMT1 CASD1 CAT CCDC12 CCDC174 CCDC25 CCNB1IP1 CCNC CDA CDC16 CDC42 CDK7 CDK9 CENPE CENPI CES4A CHAC2 CHAF1B CHCHD2 CHDH CHEK1 CHEK2 CHKB CHMP1A CHMP5 CHORDC1 CHTF18 CKAP5 CLPP CLPTM1 CLPX CLUH CLYBL CMBL CMSS1 CNOT2 CNOT3 CNOT9 COG2 COG3 COG5 COG6 COG7 COG8 COMTD1 COPE COPS2 COPS3 COPS4 COPS5 COPS6 COQ3 COQ6 COTL1 COX5A COX5B COXFA4L2 CPOX CPSF2 CPT2 CRAT CRIPT CRYM CTDNEP1 CTH CTNNBL1 CTNS CTU1 CUL3 CUX1 CWC27 CWF19L1 CWF19L2 CWH43 CYB5R4 CZIB D2HGDH DBNL DBT DCAF11 DCAF5 DCAF6 DCAF7 DCLRE1A DCP2 DCPH1 DCPS DCTN1 DCTN5 DDB1 DDO DDX11 DDX46 DDX54 DDX6 DERL2 DESI1 DGLUCY DHDH DHRS11 DIAPH3 DICER1 DIS3L2 DMC1 DMTF1 DNA2 DNAJC1 DNAJC11 DNAJC17 DNAJC21 DNAJC3 DNAJC7 DNAJC9 DNM1L DNPEP DOT1L DPH1 DPH2 DPH3 DPH5 DPH7 DPP3 DRG1 DRG2 DTD1 DTL DUS1L DUS3L DUS4L DXO EBPL ECH1 ECHS1 ECI2 EDF1 EEF1G EIF2AK4 EIF2B1 EIF2B3 EIF2D EIF3K EIF3L EIF4E2 EIF6 ELAC1 ELOC ELOF1 ELOVL2 ELP1 ELP2 ELP3 ELP4 EMC3 EMC4 ENDOV ENGASE ENOSF1 EPHX1 EPRS1 ERCC1 ERCC4 ERCC5 ERCC6L2 ERGIC2 ERGIC3 ERI1 ERMP1 ESD ESS2 ETFA ETFB ETFDH ETHE1 EXO1 EXOC1 EXOC4 EXOC5 EXOC8 EXOSC1 EXOSC10 FAABTP FAAH FAF2 FAH FAHD1 FAM32A FAN1 FANCM FBXO21 FBXO9 FBXW7 FGGY FHIT FIG4 FKBP2 FTSJ1 FYRD1 FZR1 GALK2 GALM GALT GART GATB GBE1 GBF1 GCDH GCFC2 GCLC GCN1 GCNA GDA GET4 GFM1 GGPS1 GHITM GID4 GID8 GLDC GLO1 GLRX2 GMDS GMPPA GNL1 GOLT1A GORASP2 GOT1 GOT2 GPATCH1 GPD2 GPHN GPS1 GRHPR GSTK1 GSTO1 GSTP1 GTF2E1 GTF3C5 GTPBP1 GTPBP3 GTPBP4 GUF1 HAAO HADH HAGH HAL HAO1 HAT1 HBS1L HDDC2 HDDC3 HDHD3 HDHD5 HDLBP HECTD2 HELLS HFM1 HGD HGH1 HIBADH HIBCH HID1 HIGD2A HIKESHI HINT3 HIRA HLCS HM13 HMCES HOGA1 HORMAD1 HSD17B10 HSD17B14 HSD17B4 HSDL2 HTATIP2 HUS1 HYOU1 IAH1 ICMT IDE IDH3A IDNK IGHMBP2 IMPA1 IMPACT INO80 INO80C INPP5F IPO11 IPO13 IST1 ISYNA1 ITFG1 ITPA IVD IWS1 JMJD4 JMJD6 JMJD7 KARS1 KAT7 KDM8 KHDC4 KIF11 KIF18A KLHDC3 KLHDC4 KMO KTI12 KYNU L2HGDH LACTB2 LAP3 LCLAT1 LCMT1 LDAH LDHD LEO1 LEPROTL1 LETM1 LGSN LIG4 LONP2 LSM4 LTA4H LTO1 MAD1L1 MAD2L1 MAD2L2 MAEA MAF1 MAGT1 MAK16 MAN1B1 MAN2C1 MANBA MAP2K5 MAPK7 MAT2B MBTPS2 MCAT MCCC1 MCCC2 MCM4 MCMBP MCTS1 MECR MED31 MEMO1 MEPCE METAP1 METAP2 METTL13 METTL14 METTL18 METTL26 METTL3 METTL4 METTL5 MFSD1 MGAT3 MGLL MGST3 MICOS10 MINDY1 MIOS MKLN1 MLH1 MLH3 MND1 MOCOS MOCS1 MOCS2 MOCS3 MOGS MON1A MON2 MORF4L1 MOV10 MPDU1 MPST MPV17 MRE11 MRI1 MRM2 MRPL4 MRS2 MSH2 MSH3 MSH4 MSH6 MSRA MTAP MTFP1 MTHFR MTO1 MTRFR MUS81 MUTYH MYEF2 NAA30 NAA40 NAA50 NADK NADSYN1 NAGS NALCN NAPEPLD NAT2 NAT9 NAXD NAXE NBAS NCAPG NCBP1 NCBP2 NDEL1 NDUFA12 NDUFA6 NDUFAF3 NDUFAF6 NDUFS4 NDUFS6 NDUFS7 NEK2 NENF NFU1 NFX1 NFYB NFYC NIF3L1 NIPA2 NIPAL2 NIT1 NIT2 NMRAL1 NMRK2 NOL9 NOP10 NOSIP NPEPPS NPRL2 NRDE2 NSDHL NSUN2 NSUN5 NTHL1 NTMT1 NUBP1 NUDT12 NUDT15 NUDT19 NUDT21 NUDT5 NUDT7 NUP205 NUP85 NUP93 OAT OGFOD1 OGG1 OGT OMA1 OPLAH ORC1 ORMDL3 OSGEPL1 OTC OTUD6B OVCA2 OXA1L PA2G4 PAAF1 PALD1 PAN2 PAN3 PARK7 PARL PASK PAXIP1 PBLD PC PCBP4 PCCA PCID2 PCMT1 PCNA PCSK9 PCYOX1 PCYT1B PDCD6IP PDIA6 PDPK1 PDXK PEMT PEPD PEX7 PFAS PFDN2 PFDN5 PFDN6 PGAP3 PGD PGGHG PGPEP1 PHAF1 PHB1 PHB2 PHYHD1 PI4KA PIAS4 PIF1 PIGF PIGG PIGK PIGL PIGN PIGP PIGQ PIGS PIGV PIK3R4 PIKFYVE PIN1 PIR PITHD1 PLPBP PM20D1 PM20D2 PMS2 PNKP PNP POLB POLH POLK POLL POLR1D POLR2C POLR2K POLR3F POMT1 PPIB PPID PPIL1 PPIL2 PPIL3 PPIL4 PPM1K PPM1L PPME1 PPP3R1 PPP4C PPP5C PPT1 PPTC7 PRC1 PRDX5 PRDX6 PREP PRKX PRPF19 PRPF4 PRPF8 PRSS16 PRUNE1 PSMA4 PSMB7 PSMC1 PSMD10 PSMD13 PSMD3 PSMD4 PSMD9 PSME4 PSMG2 PTPN23 PTS PUDP PUS3 PUS7 PXMP4 QPRT RAB18 RABAC1 RABGEF1 RAD1 RAD17 RAD18 RAD23B RAD50 RAD51 RAD52 RAD54B RAD54L RAD9A RBBP5 RBKS RBM42 RBMX2 RCC1L RCC2 RCE1 RECQL RER1 REV1 REV3L REXO1 REXO2 RFK RIC1 RIDA RINT1 RMND1 RNASEH1 RNASEH2A RNF10 RNF14 RNF216 ROMO1 RPL13 RPL28 RPS25 RPS28 RPUSD2 RRP8 RTF2 RTN4IP1 RWDD1 RWDD2B SAP18 SART1 SCCPDH SCP2 SCP2D1 SCPEP1 SCYL1 SCYL2 SDHAF3 SEC22B SEH1L SELENOO SERGEF SETD1A SETD4 SETD6 SGPL1 SGPP2 SH3YL1 SIRT1 SIRT4 SKIC3 SKIC8 SLC10A7 SLC25A1 SLC25A17 SLC25A20 SLC25A21 SLC25A26 SLC25A3 SLC25A35 SLC25A38 SLC29A3 SLC2A12 SLC2A13 SLC2A6 SLC32A1 SLC33A1 SLC35B2 SLC35C1 SLC35E1 SLC35F5 SLC35F6 SLC35G1 SLC35H1 SLC39A9 SLC3A1 SLC40A1 SLC45A2 SLC4A11 SLC66A1 SLC66A2 SLC75A1 SLC8B1 SLU7 SMPD1 SMPD2 SND1 SNF8 SNRNP40 SNRPA1 SNX30 SNX4 SNX8 SOD2 SORD SPCS1 SPHK1 SPO11 SRD5A1 SRF SRP68 SRPRA SRRM2 SRXN1 SSB SSU72 STAMBP STEEP1 STIP1 STK16 STOML3 STRAP SUB1 SUGCT SUOX SUPT16H SUPT3H SUPT4H1 SURF1 SURF4 SVOP SYVN1 TAF13 TANGO2 TAPT1 TAT TATDN1 TBC1D20 TBC1D5 TBCA TBCB TBCD TBCE TBL3 TCERG1 TCF25 TDG TGS1 THADA THEM4 THOC1 THOC3 THOC5 THYN1 TIMM13 TIPRL TKFC TLDC2 TMCO4 TMED10 TMED2 TMEM115 TMEM14A TMEM165 TMEM167A TMEM184C TMEM205 TMEM208 TMEM41B TMEM87B TMEM97 TOMM70 TP53I3 TPK1 TPRKB TRAPPC11 TRAPPC12 TRAPPC13 TRAPPC8 TRIP12 TRIP13 TRMT1 TRMT10A TRMT11 TRMT44 TRMU TRRAP TRUB1 TSN TSNAX TSPO TSR3 TTC1 TTF2 TVP23B TXN TXN2 TXNDC5 TXNDC9 U2SURP UBA2 UBE2C UBE2G1 UBE2G2 UBE2H UBE2J1 UBE2J2 UBE2K UBE2N UBE2QL1 UBE2V1 UBE3C UBE4B UBLCP1 UBR7 UBXN1 UCHL3 UCHL5 UCKL1 UCP2 UGCG ULK3 UNC50 UNG UPRT UQCRFS1 URB1 URM1 USB1 USP10 USP14 USP36 USP48 USP6NL USP7 UTP18 UTP6 UXS1 VAC14 VAMP4 VAPB VBP1 VPS11 VPS25 VPS29 VPS36 VPS39 VPS41 VPS51 VPS52 VPS53 VPS54 VPS8 VTA1 VTI1A VWA5A VWA8 WDHD1 WDR1 WDR24 WDR26 WDR4 WDR43 WDR48 WDR59 WDR76 WDR82 WDR83 WRAP53 WRAP73 WRNIP1 XAB2 XPA XPC XPNPEP1 XPNPEP3 XPR1 XRCC3 XRCC5 XRCC6 XRN1 YIPF1 YIPF6 YJU2B YOD1 ZC3H15 ZDHHC16 ZDHHC6 ZFAND2B ZMPSTE24 ZNF622 ZSWIM7
